Paper: PMC4476594
Gene lists read by software from the paper's tables and supplementary files (Rummagene). Names were converted to human gene symbols, whatever the organism studied; row order is not kept.

Column: pone.0131108.s002.xlsx-Sheet1-Antibody
Caption: 9.0 buffer for 40 minutes. The antibody clones and working dilutions are listed in **S1 Table**  Antibodies used for immunohistochemistry.(XLSX)  Click here for additional data file
Genes (7): CD44, TP53, MYC, SMAD4, PTEN, MGMT, EZH2
